Gene lists read by software from the paper's tables and supplementary files (Rummagene). Names were converted to human gene symbols, whatever the organism studied; row order is not kept.

Genes (14): CXCL11, SCAMP3, DECR1, CD163, CCL19, HAVCR1, LEP, CCL20, CXCL13, CXCL10, CA5A, ACE2, VIM, AZU1
Column: main.nxml--Family
Caption: of UDCA-response cut-offs reduced (16 with progressive increase and 1, leptin, with progressive decrease; **Table 5**)  Marker levels Values Across the Responder and Non-Responder Component Sub-Groups. The component sub-groups (Supplementary Figure 1) across which the marker value trend was explored were a) ALP ≤1x ULN & Bil ≤0.6x ULN; b) ALP ≤1x ULN & Bil ≥0.6 ≤ 1.0x ULN; c) Paris 2 responders with ALP ≥1x ULN but ≤1.5x ULN; d) Paris 2 non-responders but POISE responders; ≥1.5x ULN to ≤1.67x ULN e) POISE non-responders but Paris 1 responders; ≥1.67x ULN to ≤3x ULN f) Paris 1 non-responders; ≥ 3x ULNChemokinesCXCL10CXCL11CXCL13CCL20CCL19Cytokine ModulatorsIL-18R1Cell Surface & Structural ProteinsCD163VIMKIM1SCAMP3Metabolic FactorsLEPACE2CA5ADECR1AZU1

Genes (17): CCL19, VIM, HAVCR1, IL4R, DECR1, HAO1, CA5A, AZU1, CXCL13, CD163, LEP, SCAMP3, CXCL11, ACE2, CXCL9, CCL20, CXCL10
Column: main.nxml--a_Paris_2_Criteria

Paper: PMC9130524
